Paper: PMC8859926
Source: Rummagene, which extracts columns of genes from supplementary tables. Genes are given as human symbols even where the study used another organism, and not in the table's order.

Column: Table_1.xls-344_gene_list-Gene
Caption: and downregulated genes, respectively (log2 fold change >1.5, FDR ≤ 0.01) (Figure 2B and **Supplementary Table 1**)  Click here for additional data file
Genes (329): AAK1, AASDH, ABCD2, ABI1, ABRAXAS1, ACACB, ACSL4, ADAM10, AKAP11, AKAP9, ALMS1, ANKRD26, ANLN, ARAP2, ARHGAP12, ARHGAP21, ARHGAP5, ARHGEF12, ARHGEF26, ARL6, ARSK, ATAD2B, ATG2B, ATP10D, B4GALT4, BAZ1A, BDP1, BLM, BOD1L1, BRCC3, BRINP1, BRMS1L, BTBD10, C18orf54, C1GALT1, CAMSAP2, CASP9, CCDC112, CCDC126, CCDC150, CCDC93, CCNE2, CCP110, CCPG1, CD2AP, CDC42SE2, CDH6, CDK1, CDK5R2, CEBPZ, CENPC, CENPE, CENPF, CEP135, CEP162, CEP170, CEP250, CEP290, CEP295, CEP78, CEP83, CEP85L, CHML, CHRNA5, CIP2A, CKAP2L, CLCN5, CORO1C, CPAP, CREB1, CSDC2, CXCL12, CYB5R4, DBF4, DCAF10, DENND2C, DENND4A, DENND4C, DGKE, DGKH, DMXL1, DNAJC13, DNAJC21, DNTTIP2, DOCK11, DOK4, DPF3, DSEL, EAF2, EEIG2, EFL1, EGLN1, EIF5B, ELF1, ESCO1, ESF1, ETFDH, ETNK1, FAM135A, FAM13B, FAM177A1, FAM78A, FAM8A1, FANCM, FBXO30, FIGNL1, FNIP2, FOXC1, FZD3, GAB1, GCC2, GCLC, GLCE, GMCL1, GOLGA4, GRHL1, GUCY1B1, GXYLT1, HACE1, HEBP1, HECTD1, HERC1, HEY2, HMGCR, HOMER1, HOOK3, HS2ST1, ICE1, IDH3A, IER3, INTS6L, INTS8, ISOC1, ITGA6, KATNBL1, KBTBD8, KDM3A, KDM7A, KHK, KIAA0408, KIAA1586, KIF13B, KIF18A, KIF20B, KIF3A, KLHL8, KNL1, KTN1, LCORL, LGALS8, LIN7C, LONRF2, LRCH2, LRRC1, LTN1, MAGI3, MAN1A2, MAN2A1, MAP2K4, MAP3K1, MAP9, MAPK6, MAPKBP1, MARS2, MASTL, MINDY2, MIS18BP1, MKLN1, MKNK1, MLLT3, MOSPD1, MOSPD2, MYBL1, MYO10, N4BP2, NAMPT, NCK1, NEDD4, NEK1, NHERF2, NLK, NOL8, NRIP1, OBI1, ODF2L, ODR4, OSBPL11, OSTF1, PCLO, PCM1, PDE4DIP, PDLIM5, PGBD1, PHF3, PHIP, PHLPP1, PI4K2B, PIAS2, PLS1, POU2F2, PPIG, PPM1K, PPP1R15B, PPP2R3A, PPP2R5A, PRKAA2, PRKAG1, PRP4K, PRR5, PRX, PTPN4, RABIF, RAD54B, RANBP2, RANBP6, RAPGEF6, RAPH1, RASA3, RASAL2, RDH13, RDX, RELL1, RFESD, RIF1, RIGI, RMC1, RMI1, RND3, ROCK1, RPAP3, RPGR, RPS6KA5, RPS6KB1, RRAS2, RRM2B, RSF1, RSRC2, RTKN2, SCAF11, SEC22A, SEMA6A, SEPSECS, SGO2, SH3BP5, SH3RF1, SKIC3, SLC19A2, SLC27A4, SLC2A8, SLC30A3, SLC31A2, SLC35A1, SLC35E4, SLC41A2, SLC6A17, SLK, SMC3, SMC4, SMC5, SMC6, SMIM10L2B, SNX5, SOS1, SP4, SPAG1, SPATA7, SPEF2, SPRN, SREK1, STIL, STON2, STX17, SUGT1, TAOK3, TENT4B, TEX15, THAP8, THAP9, THOC1, TMEM150C, TMEM184C, TMEM38B, TMEM41A, TMF1, TMTC3, TNFAIP8, TOR1AIP1, TPR, TRIP11, TSPAN12, TUT7, UAP1, UBA6, UBN2, USP1, USP25, VASH2, WASHC4, WDR44, XPA, ZBED6, ZC2HC1A, ZC3H13, ZFC3H1, ZFPM1, ZNF260, ZNF280C, ZNF322, ZNF33B, ZNF347, ZNF354B, ZNF441, ZNF443, ZNF470, ZNF480, ZNF483, ZNF506, ZNF540, ZNF569, ZNF611, ZNF644, ZNF658, ZNF695, ZNF701, ZNF765, ZNF782, ZNRF2, ZSCAN16, ZUP1

Column: Table_1.xls-14_gene_list-Gene
Caption: and downregulated genes, respectively (log2 fold change >1.5, FDR ≤ 0.01) (Figure 2B and **Supplementary Table 1**)  Click here for additional data file
Genes (10): ATXN7L1, AUH, BBC3, DORIP1, DYRK1B, HOMEZ, KLF9, PLPP7, SKIDA1, SPACA9
